Gene lists read by software from the paper's tables and supplementary files (Rummagene). Names were converted to human gene symbols, whatever the organism studied; row order is not kept.

Genes (39): MAP1LC3C TP73 CXCR4 SPHK1 PRKN ITPR1 DLC1 PINK1 GAPDH EIF4EBP1 ITGA3 FAS IKBKE RGS19 ATG16L2 SERPINA1 FOXO1 VMP1 CASP4 NRG3 TMEM74 PTK6 CDKN1A HSPB8 GRID2 MYC BIRC5 BAX FOS ITGB4 P4HB TNFSF10 WIPI1 DRAM1 APOL1 NRG1 CASP1 NPC1 CDKN2A
Column: 12885_2021_Article_8139.nxml--gene
Caption: In Fig. **1**  All DEARGs, screened between normal kidney tissues and KIRP tissues with criteria of FDR < 0.05 and | log2FoldChange| > 1PINK1IKBKEWIPI1FASEIF4EBP1CDKN2AP4HBFOSPTK6CDKN1ARGS19SPHK1MYCNPC1TMEM74ITGB4CASP1GRID2FAM215AMAP1LC3CTP73FOXO1PRKNCXCR4VMP1BAXDLC1TNFSF10CASP4SERPINA1HSPB8GAPDHNRG1NRG3ITGA3BIRC5ATG16L2DRAM1APOL1ITPR1

Paper: PMC8048278
